Paper: PMC8497898
Gene lists read by software from the paper's tables and supplementary files (Rummagene). Names were converted to human gene symbols, whatever the organism studied; row order is not kept.

Column: Table_2.XLSX-Sheet1-Immune-related_genes
Caption: results of Spearman correlation analysis were demonstrated on a lollipop-shaped diagram (Figure 5A and **Supplementary Table 2**)  Click here for additional data file
Genes (1375): PPIA, DCK, KIR3DL2, MTNR1A, CHP1, NRTN, NR1H2, LTA, CTSE, BECN1, MMP12, CD1E, ARAF, IL10, CMTM8, HLA-DRB5, EED, DEFB103A, HLA-F, HTR1A, TRIM22, ORM1, FGF16, RABEP2, NOS2, PLA2G2A, C3, CAT, CCL21, TRIM27, FGFR3, ILK, IGF2, ZC3HAV1L, MUC4, MICB, EDNRA, FCGRT, IL23A, TSHB, CSH1, DEFA1, CXCL2, EIF2AK2, ACKR3, OSTN, CGB3, GNRH1, CTSB, DEFB134, TBK1, MBL2, PRDX2, LHCGR, BMPR1B, RNASE3, VIP, CNTF, JAG1, CYLD, GFAP, GMFB, SLC22A17, CMTM2, GH1, MC3R, DEFB125, S100A10, OSM, XCL2, IFNA7, CARD11, CDH1, FGF17, KIR2DL5A, HLA-DMB, HGF, IL12RB1, BST2, CSF3, GNAI1, DEFA4, TK2, ISG15, IL2RA, IL4R, SDC3, DEFB103B, GIP, MLN, BMP8B, IL1A, MAPT, CD1B, DEFB106A, IL37, GDF10, OPRM1, IRF7, HLA-DQB1, IFNA16, ARG2, HLA-DQA2, BMP7, SSTR5, CD1A, PTX3, GHRH, OXT, MX2, CXCL6, LEAP2, HBEGF, ADM2, THRB, TEC, PAK2, PPARA, S100A8, CSPG5, NFATC1, CD86, HTR3B, IL6R, IL17B, DEFB124, PAK5, IL21R, ESR1, AZGP1, ITGAV, OPRK1, NRG2, INS-IGF2, TGFB2, PSMD13, SH2D1A, GDF5, LAT, IL32, NMB, IFNL2, TNFRSF11B, LEP, S100P, TNFSF10, MYDGF, FURIN, KLRC1, PCSK2, OLR1, CD70, IL17RA, C5, HTN1, CTSL, EGFR, PGRMC2, AQP9, DEFB107B, SHC2, LCN1, CXCL16, DEFB121, CBLB, IL24, RELA, IFNAR2, DEFB118, FGF18, BMP4, SOCS1, LTBP4, TNFRSF1B, NR5A1, PSME1, RXRA, ZAP70, IFNG, HCST, MC2R, CCL18, BMPR2, TYK2, SOCS3, DEFB4B, CTSS, FABP7, RASGRP3, FCGR3B, SEMA3F, UTS2B, SEMA6D, IL20RB, PSMD11, AVPR1A, PGR, NGF, TNFRSF17, IL2RG, IL17RE, GAL, INSL5, PTK2B, VEGFD, EDNRB, RNASEL, CD244, F2R, SP1, HLA-DRB4, IL10RB, LCP2, TGFBR1, BDNF, TRH, FABP2, CD79B, PRDX1, RIGI, INSR, SLC10A2, RBP5, IL17C, GDF1, EBI3, AIMP1, SORT1, IL9R, PDGFRB, NR2E3, IFNB1, OXTR, HSPA5, RXFP2, ADRB2, DEFB114, IL13RA1, CCL11, KIR2DS4, TNFRSF14, OBP2B, SHC1, CD8A, SEMA6A, NCR2, MAPK14, DEFB115, WNT5A, SEMA3B, IL12RB2, MLNR, AGER, CCL19, FLT4, LEFTY2, TUBB3, CTLA4, COLEC10, EDN3, CXCL1, SEMA4C, LGR5, PLAAT4, IL16, MC1R, PTGDS, CCL5, PTGER3, B2M, C3AR1, S100A9, PTK2, PLTP, CRH, BPIFA2, TNF, S100A16, FIGNL2, ENDOU, PLXNC1, ROBO2, CXCL11, HSP90AB1, TRIM5, ESR2, IL18R1, PAK3, CMTM6, RARG, TAFA1, TAPBP, BPIFB4, FABP12, AGTR2, CIITA, RORA, CMTM1, PTPN6, CACYBP, TNFRSF8, PTGDR, PDIA2, CD79A, ADCYAP1R1, PSMC5, DEFB107A, AHNAK, LCN8, CLCF1, RFXANK, NR1I3, CCR1, GRB2, PRLH, FGF11, PPARG, ACTG1, TGFBR2, CXCR3, TRHR, NPPC, ACVRL1, SOS2, RXRB, TAFA3, PSMD6, FLT3, GMFG, NR1H3, ESRRA, ANXA6, NR4A3, ELAVL1, CALCA, ANGPTL1, IFNA4, LANCL1, LALBA, HCK, STING1, EPGN, PRKCQ, IGH, KIR2DS3, CALCRL, TFRC, HSPA2, ADRB1, TGFB1, DEFB131B, LIFR, AVPR2, FLT1, JAK1, LHB, CRABP1, CALCB, NR5A2, A2M, EGF, FGFR1, CXCR2, TLR4, S1PR2, FGF6, CRLF2, CNTFR, TG, APLN, PTGER4, BTK, HMOX1, SPP1, SEMA4B, CYSLTR1, TGFBR3, TAFA5, CBLC, GLP2R, CXCL10, SH2D1B, CCL2, KNG1, DEFB112, ADIPOR2, RNASE7, CXCL5, CXCL9, HTR3E, CD81, DEFB132, NPPA, HLA-DRA, UCN2, PLXND1, KIR3DL1, UTS2, SERPINA3, NMBR, CXCL17, ANGPT1, MCHR1, RAET1L, IFNA8, HNF4A, ANGPTL3, FABP3, IFNL3, CCL25, CGB1, KIR2DL1, IL7R, IL17RD, NR2E1, NFYA, PLCG1, ICOS, STC2, S100A7A, PPP3CC, PSPN, NFKBIZ, MPO, INHBB, HJV, CMKLR1, IFNGR2, THPO, POMC, CREB1, AMHR2, TSLP, BCL3, KIR2DL3, IKBKB, CTF1, VAV3, FSHB, CD3G, PLXNA3, GPR32, REG3G, NFKB1, FGR, TNFRSF13B, CALCR, IL3RA, RAF1, IL31, IFNGR1, BPIFB2, THRA, OBP2A, CMA1, CD40LG, TAPBPL, HSPA1L, CD8B, LCN12, IFNA14, GDNF, OAS1, PIK3R3, TNFSF13B, ROBO1, FPR2, INHBC, S1PR1, IL17D, IL17A, IL12B, PSMC2, SCGB3A1, PIK3CB, CMTM7, IFNW1, IL11RA, BRAF, MAPK1, FOS, CGB2, CCRL2, NR3C2, S100Z, REG1A, ESM1, CD28, ANGPTL5, INHBA, MARCO, IL34, GDF2, S100A1, TXLNA, CX3CL1, DEFB136, IL31RA, TNFRSF11A, KLRC3, ALB, APOBEC3F, ADAR, NR4A1, CXCL13, OSGIN1, BPIFB1, VEGFC, FGF13, TNFSF13, ACVR1B, CCL15, IL38, TNFRSF1A, GLP1R, TNFAIP3, BPIFB6, NOX5, C8G, CXCL3, PSMD1, KIR2DL4, PTPRC, LCNL1, DUOX1, BPI, ZC3HAV1, DEFB116, HTR3C, CER1, LCN6, TEK, IL6, LBP, TMSB4Y, IL6ST, ANGPTL2, IFNA17, DEFB130A, SEMA3E, PLAU, CHIT1, PSMB8, NR6A1, BMP10, SDC1, MCHR2, IL9, BMP2, DAXX, ANOS1, EDN2, GRP, PIK3CG, GRAP2, PCSK1, INHBE, CCL28, GHR, PLAUR, PPP4C, UNC93B1, C5AR1, FGF9, F2RL1, CXCR4, IL19, FGF4, LOC102723407, AGT, IL1B, RLN1, JAG2, STAT3, IFITM1, RETN, TRPC4AP, FABP5, HLA-DOA, SST, ELANE, TNFRSF4, ECPAS, FCGR2B, CD1D, RARB, VDR, CR2, MMP9, LCN9, OPRL1, ISG20L2, PTH2, CDK4, FGF20, MAPK3, VEGFB, GPHA2, MAP2K1, PDCD1, ARRB1, MSTN, RNASE2, AVP, FGA, SEM1, TLR2, IL5, PF4V1, CD209, CGB8, FGF10, NFKBIB, BLNK, PYY, TINAGL1, PTAFR, ACVR2A, PAK6, PTH2R, RAC2, TMSB4X, MET, TANK, SEMA4G, ACO1, CHGB, LTB4R2, XCL1, PRKCB, VTN, S100A13, OGN, KIR3DL3, ADIPOR1, IL26, ISG20, SKIC2, GALP, PDGFRA, IL36B, FAM3B, NR2C1, HRG, LOC102724971, FAM3C, IKBKG, FYN, IL13, DEFA6, CCK, HSPA6, SECTM1, PTGDR2, DUOX2, GBP2, CSH2, NDP, IL36A, PLXNB3, ANGPT4, LGR6, TNFRSF10A, MTNR1B, ADA2, LTBP2, IFI30, GAST, CD1C, PPARD, RAET1E, ULBP2, ESRRB, KL, TNFRSF6B, CSK, IL25, VEGFA, CCL14, NFATC3, HAMP, NENF, IL23R, VIM, IFNL1, NR1D2, MANF, CCL8, TLR8, MAVS, IFNA2, KIR2DS1, ESRRG, PPBP, ROBO3, GH2, NFYC, GREM2, LTBP1, PTH1R, FGF1, GHRL, SAA1, OASL, INS, VGF, MSR1, PTPN11, MASP2, PRL, LCN2, TNFRSF12A, JAK2, SEMA4F, HSPA1B, PML, MPL, SEMA5B, PLXNB2, HLA-DQA1, IGL, PPP3CA, RBP2, TNFSF4, ABCC4, FGF22, HLA-B, EDN1, DEFB110, NCK2, S100A7, INPP5D, S100A11, SOD1, NTS, SLURP1, PSMC6, PTGFR, PROK1, RFXAP, PSME3, FCGR3A, LTB4R, GZMB, CD40, BID, SHC3, GUCA2A, DEFB4A, ITGB2, PSMC4, TAFA4, PENK, HSPA4, DEFB105A, CLEC11A, ADRM1, VIPR2, PSMD14, AEN, CCR7, NRP1, AGRP, OPRD1, CRABP2, GPR33, GDF6, SLPI, CCL26, SSTR2, PF4, CCL20, CMTM3, HLA-E, CCL7, PGLYRP2, IL20RA, CSF1, IRF1, CCL27, PSMD2, GDF15, DHX58, PDGFD, IL27RA, PSMC3, GALR2, PDGFRL, HLA-DRB3, CLEC4M, PPP3CB, PLXNA4, SLIT1, PLXNA1, CCL16, CD22, CD74, GDF9, PSMD5, CYBB, ACVR1C, PTGER2, TACR1, RELB, PI15, MC4R, DEFB129, SFTPD, LILRB3, HLA-DOB, INSL6, S100A2, MAP3K8, PRKCG, BPIFC, PIK3CD, LCN15, OGFR, PLCG2, IFNA13, RXFP1, IL20, KLRC4, CXCR1, TGFB3, CXCL8, DEFB128, IAPP, MIF, IL33, MAP2K2, IL17RB, IL12A, IRF3, SEPTIN7, PGLYRP4, PTHLH, S100A14, GPI, LTB, MICA, DEFB1, CCR9, PTGER1, CXCR5, CSF2RA, CD320, LPA, IRF5, PGLYRP3, PSMC1, AKT3, TNFRSF10D, ECD, CSF2, PMP2, ZYX, INSL3, TMSB10, SLC40A1, HRAS, KDR, PRLHR, DEFB127, IREB2, IL11, VAV2, TRAF3, FGF2, PSMD8, IL5RA, AMBN, S100G, TYROBP, EPPIN, KCNH2, UCN3, LGR4, NPPB, ORM2, NOX4, IFNA6, PLSCR1, STAT1, CCL3L3, IL7, PROC, IFNK, AREG, PLXNA2, CRIPTO, IL36G, IL17RC, NRG1, PTN, XCR1, BRD8, PDGFA, PSMD4, VCAM1, PTH, APOD, NEDD4, PDF, DDX17, ANGPTL6, IL4, DMBT1, PLXNB1, HDGFL3, SEMA3C, TMSB15A, TLR3, GDF7, CDNF, CD247, CD3D, IFIH1, PTGS2, IL13RA2, DEFB106B, PGC, IL22RA2, NR1I2, HTR3A, CHP2, CD48, TNFRSF10B, GIPR, SH3BP2, C5AR2, PSMD3, IGK, TAP2, RLN2, SEMA3G, BIRC5, CHUK, IL1R2, RAET1G, LACRT, DEFB123, ERAP1, RASGRP1, SDC2, GNRH2, CSRP1, SBDS, LCN10, RETNLB, NOS1, AGTR1, CCN2, SYK, FGF23, CCR6, TCF7L2, FGF14, NPR1, IL17F, NOX1, NFATC2, GHRHR, DEFB105B, HLA-DRB1, FGFR4, SAA2, DEFB130B, HSP90AA1, DEFB119, RBP1, TFR2, CCL3, MUC5AC, HTR3D, CCL13, CSHL1, LECT2, TNFSF12, APOM, LEFTY1, S100A3, WFDC2, CRIPTO3, NR2F6, LRSAM1, ULBP1, CYSLTR2, DEFB135, AVPR1B, CRIM1, CMTM5, GCG, GPHB5, MX1, CCL23, NDRG1, TNFSF18, KIR2DS5, NR3C1, IL15RA, MIA, IGF1R, CRLF3, GDF11, PPY, DES, HNF4G, PDYN, TPM2, NCK1, DKK1, VIPR1, SPINK5, S100A12, FABP6, IL27, BTC, APLNR, ARTN, NOD1, IL1R1, LTBR, CD4, TNFRSF21, TKFC, QRFP, ELN, LIMS1, IL3, INHA, FGFRL1, NGFR, NPY, TAC1, UMODL1, PRKCA, PSMD7, IL22RA1, AMELX, CST4, RHOA, AKT2, RBP7, CCR10, NFKBIE, CDC42, SEMA6C, KLRK1, AKT1, UCN, BPIFB3, CCR5, LCK, MALT1, SCT, GRK2, NOD2, S100B, PAEP, KLRD1, TIE1, IL15, BMP1, HFE, CD72, TXK, CCR8, CXCR6, ACVR2B, CCN3, BMP6, FGF3, MASP1, NAMPT, CHGA, CTSG, RFX5, DEFA3, SFTPA1, IL36RN, EPO, SLC29A3, CETP, SDC4, NR1D1, IFNA21, BMP15, FPR1, SEMA3A, PGF, CSF2RB, TNFSF9, HLA-DPA1, RARA, NR2C2, ANGPTL4, SOS1, APOBEC3H, RAC1, TNFSF14, NRAS, TSHR, GREM1, LYZ, LMBR1, TNC, CORT, SEMG1, DEFB131A, DEFB104A, BACH2, SEMA5A, SPAG11B, PROCR, PPP3R1, CRHR2, NOX3, SSTR1, CAMP, VAV1, TOR2A, FGF19, CD3E, IL2, DEFA5, FGFR2, CCL3L1, NPFF, PNOC, CX3CR1, IL36R, ERAP2, PIK3R5, FABP4, SEMA4A, CSF1R, GCGR, HLA-DPB1, FAM3D, IL1RN, RLN3, KITLG, LYN, IL22, PIK3R2, PI3, CGB7, RABEP1, SPAG11A, STAB2, SRC, PDGFB, APOBEC3G, NR0B1, NEO1, HLA-DMA, SEMA4D, SYTL1, NTF4, BPIFA1, SCTR, SEMG2, JUND, TNFRSF13C, TNFRSF10C, SEMA6B, CXCL14, MAPK8, IL18, TGFA, CCL22, KRAS, GNRHR, ICAM1, FCER1G, IFNA10, NCR3, UBXN1, PRTN3, PDGFC, HMGB1, PGLYRP1, NCR1, BPIFA3, NR0B2, SLC11A1, BMP8A, BMPR1A, PIK3CA, GHSR, DEFB108B, CXCL12, IFNLR1, ITGAL, SEMA7A, CCL1, OSMR, NRG4, BMP3, CRP, DEFB113, ULBP3, IFNAR1, HLA-A, ACKR2, NRP2, HDGF, RAC3, UBR1, S100A6, PIK3R1, IL18RAP, AMH, CCL4, PMCH, IDO1, ACKR4, FAS, THBS1, ITK, LTF, TCHHL1, DEFA1B, CCL17, ADM, DEFB126, RORB, PRF1, FGF8, CCL24, NFAT5, IL2RB, HSPA8, CGA, SCG2, NCOR2, TAFA2, TMPRSS6, PAK4, IL33R, LGMN, FGF12, CD14, DCD, KLRC2, RORC, NFKBIA, CGB5, INSL4, FGF7, HDAC1, LMBR1L, TNFRSF19, RXFP3, CCL4L2, BMP5, IL10RA, ANGPTL7, FCN2, GDF3, EREG, GKN1, NFYB, GALR3, CELA1, RXRG, RSAD2, S100A5, TPT1, AP3B1, CBL, JUN, PPP3R2, TMSB15B, HLA-C, CCL4L1, STC1, CKLF, FLT3LG, CCN1, AZU1, ICAM2, FASLG, APOH, NUDT6, LIF, CANX, LTBP3, NTF3, CALR, TAP1, PDIA3, TNFSF15, GPER1, IGF2R, CCR4, FSHR, CRHR1, CD19, SEMA3D, NRG3, TNFRSF9, ENG, KLKB1, IGF1, TLR7, CSF3R, NR1H4, IKBKE, NR4A2, NR2F1, HTN3, IFNA5, TLR1, SFTPA2, TNFRSF25, MR1, KIR2DL2, AR, NR2F2, LEPR, NFATC4, HSPA1A, NODAL, PSMD10, DEFB104B, MDK, HLA-G, GNLY, GSK3B, CRLF1, RBP4, WFIKKN1, ADIPOQ, EPOR, APOBEC3A, PAK1, GRN, CLDN4, APOBEC3C, FABP9, SLIT2, PSME2, GPR17, IRF9, TNFRSF18, NPR3, DLL4, PROK2, IL21, MAP3K14, CCR3, IFNE, IL1RAP, FGF5, COLEC12, TNFSF11, CMTM4, NLRX1, BCL10, TNFSF8, R3HDML, CASP3, SHC4, PDK1, ACTA1, FGF21, IFNA1, PRLR, ACKR1, BPHL, LRP1, TYMP, SERPIND1
